Paper: PMC10766202
Source: Rummagene, which extracts columns of genes from supplementary tables. Genes are given as human symbols even where the study used another organism, and not in the table's order.

Column: MOL2-18-91-s001.docx-3-ADAMTS_family
Caption: USA with either the shRNAmir scramble sequence or shRNAmir sequences specific to ALDH1A3 (Table **S1**)  Fig. S1. ALDH1A3 expression correlations with PLAU, PLAT and SERPINB2 in HR+ breast cancer patient tumours, normal adjacent tissues, TNBC cell lines and HER2+ breast cancer patient tumours. Fig. S2. Knockdown of ALDH1A3 in MDA‐MB‐468 cells reduces plasmin, tPA and uPA activity. Fig. S3. ALDH1A3, tPA, uPA and PAI‐2 do not correlate with tumour stage or lymph node involvement. Fig. S4. PLAT knockdown in MDA‐MB‐231 cells is confirmed by western blotting and tPA activity assays. Fig. S5. The full scanned images of the cropped images from Fig. 7. Table S1. shRNA and siRNA sequences and clones. Table S2. Gene‐specific primers used in RT‐qPCR. Table S3. Summary of Patient Tumor Pathology and Clinical Data. Table S4. Families of Proteases or Regulators of Proteases Genes Implicated in the Remodeling of the Extracellular Matix  Click here for additional data file
Genes (19): ADAMTS20, ADAMTS17, ADAMTS14, ADAMTS10, ADAMTS19, ADAMTS4, ADAMTS9, ADAMTS5, ADAMTS3, ADAMTS15, ADAMTS1, ADAMTS18, ADAMTS7, ADAMTS13, ADAMTS12, ADAMTS8, ADAMTS16, ADAMTS6, ADAMTS2

Column: MOL2-18-91-s001.docx-3-cathepsins
Genes (15): CTSH, CTSB, CTSE, CTSF, CTSV, CTSL, CTSO, CTSG, CTSC, CTSK, CTSA, CTSD, CTSZ, CTSW, CTSS

Column: MOL2-18-91-s001.docx-3-matrix_metallo-peptidases
Genes (22): MMP21, MMP13, MMP3, MMP7, MMP17, MMP16, MMP28, MMP2, MMP24, MMP1, MMP26, MMP15, MMP8, MMP19, MMP20, MMP14, MMP10, MMP25, MMP27, MMP11, MMP12, MMP9

Column: MOL2-18-91-s001.docx-3-plasminogen_activation_pathway
Genes (6): PLGRKT, SERPINE1, PLG, PLAU, PLAT, PLAUR

Column: MOL2-18-91-s001.docx-3-Trans-membrane_serine_proteases
Genes (15): TMPRSS4, TMPRSS11D, TMPRSS13, TMPRSS11E, TMPRSS6, TMPRSS11A, TMPRSS7, TMPRSS11F, TMPRSS15, TMPRSS2, TMPRSS3, TMPRSS9, TMPRSS12, TMPRSS5, TMPRSS11B
